Paper: PMC6930256
Gene lists read by software from the paper's tables and supplementary files (Rummagene). Names were converted to human gene symbols, whatever the organism studied; row order is not kept.

Column: 41598_2019_56150_MOESM1_ESM.docx-0-Acronyms
Caption: pathway14 have been cloned and characterized from H. diversicolor (see Additional file 1: Table **S1**)  Supplementary information 1
Genes (21): CASP10, CASP3, CASP6, CASP7, CASP8, CASP9, DAXX, EIF4B, EIF4E, FASLG, ILK, MAP2K3, MYD88, NLK, PTK2, RAC1, RHEB, TAB1, TRAF2, TSC1, TSC2
